Paper: PMC9985527
Gene lists read by software from the paper's tables and supplementary files (Rummagene). Names were converted to human gene symbols, whatever the organism studied; row order is not kept.

Column: 43556_2023_122_MOESM1_ESM.xlsx-Table_S1-Unnamed_7; 43556_2023_122_MOESM1_ESM.xlsx-Table_S1-Unnamed_9
Caption: by network pharmacology analysis. As given in supplementary tables, 98 GA-related targets (Supplementary Table **1**)  Additional file 1: Supplemental Table 1. GA-related targets. Supplemental Table 2. TP-related targets. Supplemental Table 3. Interactions between GA-related targets and TP-related targets. Supplemental Table 4. Information about key hubs
Genes (97): PRKAA1, SQLE, AMY2A, UGT3A1, CDIPT, DRD1, PRKAB2, DRD2, ADRB2, TREM1, ADRA1D, EDNRA, POLB, DRD3, HCK, MBL2, MPO, POLK, COMT, PRKAG1, NFKB1, CA7, PYGM, ADRB3, ATP6V1C1, PTGS2, CA9, TP53, CA4, PTGS1, STK17B, ACACB, PRKAA2, ADRB1, NFKB2, PAH, ATP5F1A, DAO, HIBCH, ESR1, CSNK2A1, ESR2, LCN2, ALOX5, F2, SRC, PLA2G2E, PRKCA, ADRA1B, PTK2B, CTRB1, PIK3CG, CA14, HIF1AN, ADRA1A, CA6, CA1, PTGR1, NFKBIA, IKBKB, ACHE, MIF, NCOA1, PRKAG3, SYK, DRD4, PRKACA, PPARG, DRD5, CA12, NQO2, CA3, PGAM2, HSPA5, CA2, ADRA2A, GLO1, ADRA2C, LTF, PRKCB, RPS6KA3, B3GAT1, PRKAG2, DDX6, ATP5F1B, CA5A, CDK6, PIM1, ATP5F1C, NCOA2, ADRA2B, CHUK, PRKAB1, AKR1C1, CA5B, GBA1, TOP2A

Column: 43556_2023_122_MOESM1_ESM.xlsx-Table_S2-Title_Gallic_Acid_Enhances_anti-Lymphoma_Efficacy_of_CD19-targeted_Chimeric_Antigen_Receptor_T-cells_Authors_Zhiqiang_Luo_et_al
Genes (118): MTCP1, VTCN1, IL12A, ICOS, BCL6, HAVCR1, ELF4, MTR, TSC22D3, TNFSF10, BTNL8, LAD1, UMOD, ITFG1, CD55, CARD11, MICA, BTLA, IL4R, LRBA, HLA-C, POLE, KCNA3, MAP3K2, OTUB1, NRP1, NCKAP1L, GADD45A, CAV1, CD28, MYD88, FOXJ1, CIMAP2, CTLA4, IKBKG, IL3, NFKBIA, HRG, PRKCD, ANXA1, PDPK1, LCP2, TNFRSF11A, CD80, TXK, CRLF2, AKAP5, CD86, CD70, CBLB, GCH1, PDCD1LG2, LEP, PPP2R2D, FOXP3, LCK, CLEC2A, STAT5B, STIM1, NOTCH1, ORAI1, TIMD4, FXN, DOCK2, TNF, TBXA2R, INPP5D, RBCK1, DPP4, TNFSF4, TNFSF11, FYB1, CD6, TOP2B, LMO2, CTPS1, CDKN1A, PDCD1, DBNL, TNFRSF21, GFI1, FASLG, RBPJ, FADD, IL27RA, WIPF1, IDO1, CD24, GIMAP5, IL15, RASGRP1, ACP5, CD3E, IL21R, MAPK8, IL17RA, TNFSF9, IL7R, TSLP, RNF128, EBI3, RTN4, IL2RA, CD276, MED12, MGAT5, REL, IL7, TGFB1, DOK4, TNFRSF14, BATF, MAN2B2, CD274, ICOSLG, SEMA4D, IL2RG, PLCG2

Column: 43556_2023_122_MOESM1_ESM.xlsx-Table_S3-Title_Gallic_Acid_Enhances_anti-Lymphoma_Efficacy_of_CD19-targeted_Chimeric_Antigen_Receptor_T-cells_Authors_Zhiqiang_Luo_et_al
Genes (181): CBLB, B3GAT1, ACACB, DRD1, CD274, NRP1, HIF1AN, IKBKB, PTGS2, CSNK2A1, GADD45A, PRKAB1, LCN2, PPARG, AKAP5, IL4R, OTUB1, CDK6, NFKB1, FYB1, NOTCH1, IL2RG, ELF4, ATP5F1B, PTK2B, ADRB1, F2, LCK, NCOA1, PLA2G2E, HLA-C, NFKB2, MICA, FOXP3, PDPK1, POLK, RASGRP1, PRKCB, FADD, IL7, DRD4, INPP5D, TGFB1, ALOX5, PDCD1LG2, GFI1, DDX6, KCNA3, HAVCR1, IL17RA, DOK4, RPS6KA3, CA12, CDIPT, CTPS1, PRKAG1, ICOS, SEMA4D, ESR1, ADRA1D, SRC, HRG, CDKN1A, CTLA4, STAT5B, LEP, CA9, ACP5, IL12A, ADRB2, PRKAG3, AMY2A, DRD3, NFKBIA, IL27RA, CARD11, TNFRSF11A, TP53, GATM, IL2RA, NCOA2, CD24, ATP5F1A, CRLF2, PRKCA, CAV1, IL15, ADRA1B, ICOSLG, AKR1C1, ESR2, CD55, CA2, CD6, PAH, IL7R, CA5B, PRKACA, RTN4, PLCG2, EDNRA, ADRA2B, PRKAA1, RNF128, TNFSF11, TOP2A, CA1, BCL6, ACHE, NCKAP1L, PTGS1, CD276, MBL2, CA5A, IL3, CYP26B1, HSPA5, TNFSF4, MAP3K2, IKBKG, TNFSF10, RBPJ, DPP4, MIF, RBCK1, PDCD1, CHUK, GBA1, LMO2, BTLA, CA4, CD70, CD80, ORAI1, ADRA1A, TOP2B, TNF, MPO, CA3, CA14, DOCK2, SYK, FOXJ1, DBNL, LRBA, ATP6V1C1, PIK3CG, CD28, PGAM2, ADRA2C, CD86, COMT, CD3E, PRKAG2, TNFRSF14, PRKAB2, HCK, TBXA2R, MYD88, ADRB3, POLB, POLE, PIM1, ATP5F1C, TNFRSF21, LTF, MAPK8, IL21R, MED12, PRKAA2, FASLG, PRKCD, DAO, IDO1, BATF, FXN, EBI3, ANXA1, DRD2, ADRA2A, GCH1

Column: 43556_2023_122_MOESM1_ESM.xlsx-Table_S3-Unnamed_1
Genes (168): ESR1, CA14, ESR2, ADRA1B, PLCG2, CA1, PTK2B, IL7, CHUK, IL21R, ATP5F1C, MAPK8, MED12, TNFRSF21, GFI1, LMO2, PIM1, CA7, PTGS2, CA2, SEMA4D, ATP6V1C1, HLA-C, TNFSF10, ICOS, IL4R, FADD, MICA, TXK, SYK, VTCN1, MIF, PRKAG1, CD28, TP53, ADRA1D, IL15, IL27RA, LEP, PRKAG2, ADRA2C, PYGM, RNF128, ADRB3, GATM, IL7R, NQO2, CA9, PDCD1, HCK, TREM1, UMOD, BCL6, PRKAA1, CD3E, IL2RG, DRD4, CTLA4, DAO, IL2RA, CD24, MTR, PRKAA2, CD6, PDPK1, NCOA2, IKBKB, TNFSF4, BTLA, DRD2, NFKB2, DRD5, FXN, HRG, TOP2B, ATP5F1B, CTRB1, DRD3, PRKCD, FYB1, MPO, HSPA5, OTUB1, IL17RA, CARD11, SQLE, RBCK1, NOTCH1, COMT, LTF, DBNL, UGT3A1, TNFRSF11A, PPP2R2D, INPP5D, EDNRA, MBL2, TNFRSF14, GBA1, CTPS1, CAV1, KCNA3, IL3, NFKBIA, LRBA, RASGRP1, NRP1, CD276, RBPJ, MYD88, CDKN1A, LCN2, CD86, TIMD4, CA4, AKAP5, NCOA1, LCK, PTGS1, CD274, NFKB1, PPARG, WIPF1, PTGR1, TNFSF11, FASLG, DOCK2, NCKAP1L, PLA2G2E, PRKCA, SRC, PRKCB, PRKAB1, RPS6KA3, MTCP1, PRKAG3, CD80, PIK3CG, TNFSF9, TSLP, CD70, PRKAB2, PRKACA, GADD45A, TNF, IDO1, PDCD1LG2, STIM1, STAT5B, IL12A, TGFB1, POLK, DRD1, IKBKG, HIF1AN, TSC22D3, DPP4, CA3, POLE, F2, CA5B, ORAI1, TBXA2R, FOXP3, PAH, ADRB2, GCH1, TOP2A

Column: 43556_2023_122_MOESM1_ESM.xlsx-Table_S4-Title_Gallic_Acid_Enhances_anti-Lymphoma_Efficacy_of_CD19-targeted_Chimeric_Antigen_Receptor_T-cells_Authors_Zhiqiang_Luo_et_al
Genes (66): BATF, IL2RG, INPP5D, TBXA2R, PRKAB2, DPP4, BCL6, FASLG, MYD88, CAV1, PRKACA, IL21R, NOTCH1, PRKCD, NFKBIA, TGFB1, IL2RA, HSPA5, ALOX5, CARD11, FOXP3, ESR1, PRKCB, PPARG, ESR2, LCN2, PRKCA, IL15, CD86, LCK, PTK2B, CA9, CHUK, PTGS2, HCK, IKBKB, FYB1, NFKB1, F2, MPO, CTLA4, PDCD1, ADRB2, SYK, IL27RA, PIK3CG, CD80, MAPK8, IL7, PLCG2, ACP5, CD276, LEP, PDPK1, SRC, CD3E, TNF, CD28, STAT5B, CDKN1A, CD274, IL3, IL7R, TP53, TNFSF11, GFI1
